Paper: PMC11914995
Gene lists read by software from the paper's tables and supplementary files (Rummagene). Names were converted to human gene symbols, whatever the organism studied; row order is not kept.

Column: main.nxml-Table_2-Gene
Genes (5): TP73 HLA-DRB5 XYLB PTPRB ALDH4A1
